Source: Rummagene, which extracts columns of genes from supplementary tables. Genes are given as human symbols even where the study used another organism, and not in the table's order.

Genes (291): ABCA1 ABHD5 ABLIM1 ACKR3 ACSL1 ACSS3 ADAM8 ADIPOR2 AFF3 AGO4 AKR1C4 ALAS2 ALDH1A1 ANP32E ARAP3 ARHGAP12 ARHGEF3 ARID4B ARL4C ASAP2 ATN1 ATP10A ATP13A1 ATRN AUH BCL11B BIN1 BNIP3L BTG3 BZW1 C1R C4BPA CADM1 CAV1 CAV2 CAVIN2 CBLB CCDC28A CCDC50 CCL2 CCL3L1 CCL4 CCL5 CCN1 CCN2 CCND2 CCNF CCR5 CD14 CD2 CD247 CD274 CD3D CD3E CD3G CD55 CD59 CD8A CD8B CDCA3 CDH1 CDKN1B CFD CIT CKAP4 CLDN7 CLIC5 CLIP1 CLU CMKLR1 CNN3 CORO1A CPNE2 CPPED1 CREM CSNK1G3 CTDSPL CTSW CXCL13 CXCL14 CXCR6 DAG1 DDIT4 DIP2B DNAJA1 DNAJA4 DNAJB4 DOCK9 DSTN DUSP4 DYRK3 E2F1 EGFR EIF4G3 EMP2 ENPP2 ENPP6 EPCAM ESCO1 ESRP1 ESRP2 ETS2 FANCI FBXO34 FCGR2B FERMT2 FGL2 FHL1 FRMD6 FRS2 FZD4 GAB1 GADD45B GALT GATA3 GBP2 GGA2 GTF2H3 GZMB GZMH HBM HMMR HMOX1 HOPX HSD11B1 HSPH1 HYAL2 HYOU1 IFNAR2 IGFBP7 IL10RB IL1B IL7R INSIG2 ITIH4 JCHAIN JMJD1C KCNN4 KIF20A KLRK1 KRT18 KRT8 LARP1 LCK LGR4 LHFPL2 LPCAT1 LPCAT2 LRP11 LRRC45 LTB LY86 LYRM1 MAL2 MAML2 MAOA MAOB MCM5 MFSD6 MGP MINK1 MLF1 MRS2 MXD3 MXI1 MYLIP MYO1D NCOR2 NDC80 NFIA NHERF1 NHERF2 NKTR NLN NOL10 NOL9 NPM3 NR1D2 NT5C3A PALM2AKAP2 PAPSS2 PDCD4 PDK4 PECAM1 PFKL PFKP PIK3AP1 PKP4 PLA2G7 PLAC8 PLK2 PLS1 PLS3 PLXDC2 PMP22 PPP1R13L PPP1R3B PRKCA PRKCD PRKCQ PRKRA PRR15L PSAT1 PTCH1 PTGES PTPRCAP PTPRF QSOX2 RABGAP1L RAI1 RARRES1 RBPMS RELL1 RFTN1 RGS1 RGS2 RGS7 RLIM RNASET2 RND3 RNF128 RNF138 ROCK1 RORA RSF1 RUNX1 S100A4 S100A6 S1PR1 SAAL1 SAMHD1 SBK1 SCARB2 SELENOP SELL SERPINE1 SGMS1 SLC10A3 SLC19A2 SLC25A37 SLC2A12 SLC40A1 SMPD1 SNTB1 SOCS6 SOD2 SORBS2 SPARC SPOCK2 SPR SPTAN1 SSBP3 ST8SIA4 STEAP4 STK26 STRADB STRBP SULT1A1 SULT1E1 TACSTD2 TAF5L TAL1 TAX1BP1 TBL1X TCF7L1 TCF7L2 TCTN1 TES TFAM TFDP2 THRA TIMP1 TMEM43 TNS3 TRIM52 TSC22D1 TSPAN1 TSPYL4 TTC28 TTC3 TTLL4 TUBG2 UBE2L3 UBR4 UFC1 VNN2 VPS11 ZEB1 ZFP91 ZNF189 ZNF618
Column: 1471-2164-13-68-S2.XLS-sheet_1-Unnamed_6
Caption: data were analyzed using Significance Analysis of Microarrays (SAM) [17]. Hybridization results indicated that 14,**2**  Additional file 2575 transcripts that are differentially expressed in PAM following H. parasuis infection  Click here for file

Paper: PMC3296652
